Source: Rummagene, which extracts columns of genes from supplementary tables. Genes are given as human symbols even where the study used another organism, and not in the table's order.

Genes (92): ACE, AGTR1, AGTR2, BAX, BCL2, BCL2L1, C3, CCL19, CCL2, CCL3, CCL5, CCR2, CCR4, CCR5, CCR7, CD19, CD28, CD34, CD38, CD3E, CD4, CD40, CD40LG, CD68, CD80, CD86, CD8A, CSF1, CSF2, CSF3, CTLA4, CXCL10, CXCL11, CXCL8, CXCR3, CYP1A2, CYP7A1, EDN1, FAS, FASLG, FN1, GNLY, GZMB, HLA-DRA, HLA-DRB1, HMOX1, ICAM1, ICOS, IFNG, IKBKB, IL10, IL12A, IL12B, IL13, IL15, IL17A, IL18, IL1A, IL1B, IL2, IL2RA, IL3, IL4, IL5, IL6, IL7, IL9, LIF, LRP2, LTA, LY96, MIF, NFATC3, NFATC4, NFKB2, NOS2, PF4, PRF1, PTGS2, PTPRC, SELE, SELP, SKI, SMAD3, SMAD7, STAT3, SYK, TBX21, TGFB1, TNF, TNFRSF18, VEGFA
Column: pone.0107218.s001.doc-0-Gene_Symbol
Caption: Plate (Applied Biosystems, Carlsbad, California, USA), representing 92 immune-related genes and four reference genes (**Table S1**)  Immune genes contained in the TaqMan Array Human Immune, Fast 96-Well Plate (Applied Biosystems, Carlsbad, California, USA).(DOC)  Click here for additional data file

Paper: PMC4164533
